Paper: PMC11237869
Source: Rummagene, which extracts columns of genes from supplementary tables. Genes are given as human symbols even where the study used another organism, and not in the table's order.

Column: mmc5.pdf-0-CODESET_DETAILS
Genes (10): ALDH2 COX14 MYC FIS1 PRKAA2 CREB3L3 BCL2 MFN1 MYCN TIGAR

Column: mmc5.pdf-0-Unnamed_7
Genes (9): MYCN COX14 TIGAR BCL2 MFN1 PRKAA2 ALDH2 MYC FIS1

Column: mmc8.xlsx-Teri-symbol
Genes (816): CX3CL1 GRAMD1C ZNF718 FIRRM DIRAS1 KLK13 TP53I3 KDM1A PNPLA8 JARID2 ANKRD13B SPRY2 DNAJC12 SLC41A2 PLCL2 RAB3B BNIP3 ATP5MC1 KIFAP3 IFRD1 NSG1 MYBBP1A TCEAL3 SLC22A4 RGS2 GADD45A C1RL NFIX GTF2IRD1 MYCL GRHL3 LIN28A KLF5 SLC38A5 RAB3IL1 PPBP KRIT1 ZNF774 RIMS3 ERAP1 LIN7C GSDME TENT5A INPP5J VPS50 UVSSA CHRM4 PLXND1 SOX8 PARP14 MYCBP2 BAHCC1 CCDC187 DVL1 DOC2A DYRK4 U2AF2 GCC2 LRP12 BAD PAF1 TXNDC16 JDP2 CYP26B1 LEAP2 GGCT IER5L PYGM PHF7 IL11 ZNF429 USP51 LAS1L SSTR2 TRPV4 ZNF326 DCTPP1 RAC3 APOBEC3F MCM2 TRAPPC6A ANGEL1 NFU1 VGF ABCA12 PKD1 NCEH1 ARSD P2RX5 NKX3-1 CD58 FUZ INKA2 PGAP1 HK2 CACNA2D2 PNPLA4 APOBEC3H ZNF563 FRMPD2 CCNG1 EFNB2 ZNF730 TRIM47 ACAT2 SLC16A3 CDC42EP3 RDH5 SLC25A5 FABP3 GATA6 CCDC69 THAP4 PIGQ LAP3 CAMKV SAT1 CYB5D1 ARHGEF6 PREPL URM1 CPNE7 KLHL24 GCFC2 ELP5 MGST1 CCDC163 CBX5 FNTB AGK CRY1 TRMT61A CAPRIN2 PPIC ITGAV DRAXIN HYAL3 ZSWIM6 ELAC2 IGSF9 LDHA PLBD2 CHST2 LTB4R UBL4A WIPI1 HHAT ERLN KIF27 SLC12A6 EEF1AKMT4 ZBTB10 SARM1 STARD4 PGAM1 TEAD3 LMO7 TUBB2B MICB FOXC1 CDKL3 CA9 ICAM4 LEPR CD55 BGN CREM DUS4L-BCAP29 ZNF276 KMT2E RALA AFMID SLC1A5 CYGB SH2D5 HTR6 MARK4 MCIDAS CDIN1 CCDC90B FDXR RDM1 DDX39A ACSS2 ATP6V1G2 CNN1 UQCRC1 CPM GEM PLEKHH2 TGFA GAPDH CPLX1 RAD51C ACER2 CTXN1 FREM1 ALPK1 KIAA0513 LYRM9 INPP5D ZNF85 DST POLR1H TMEM151A FBXL3 SRM ZNF778 DRAM1 MCM5 BAIAP3 CPEB4 TPP1 CRLF1 ZNF117 SSBP2 SHFL LIMCH1 ELL2 VPS41 ARRDC3 OPTN IL21 ABHD14A MCUB MMAA HOXA11 CCN2 ABCG1 WDR54 EDA2R SPATA20 SERPINB8 TRIM16 KCND2 LIF ADAM11 AMN1 NKAIN1 BAZ1B SEL1L3 HBQ1 RAD52 ADGRG1 MAZ NPNT E2F7 TMEM154 DPM1 EIF4EBP1 ACVR1C ARHGAP18 PTGR1 AQP3 PGM2L1 ZNF296 SORL1 BLTP2 SMTN BMAL2 STAM2 ASRGL1 UNC13D KLF13 C18orf54 PRX MAP1A RPAP3 GPR155 NDUFAF7 DYNLT3 CD47 COL9A3 LAMC1 TFAP4 SPAG9 EGR1 TREM2 REPIN1 PIPOX RPS20 PRKAG2 BHLHE40 ASAH2B RCOR2 THBS4 POLH MORC4 C3 CBS ZNF831 TM7SF2 UACA ID3 CRISPLD1 MYO6 DDX60L RNF141 SCYL3 MIDEAS GDE1 NPL CELSR3 NAALADL2 CAMK2D REV3L RGL1 RAB3A ZNF200 ANGPTL2 MATN2 IFIT3 ST3GAL4 PSMB1 ZNF658 H1-4 H2BC9 OSTF1 ATOSA DUSP4 NID1 NLE1 NEIL3 BOP1 GCLC TAF9B POLDIP2 CA14 FKBPL STPG1 KNL1 VTA1 NECTIN4 WNT10B HSF2BP RPUSD1 CASP10 CRISPLD2 TNFRSF10C ALKBH2 RASSF1 CLIP3 MAP3K14 ZNF441 HSD17B1 CEACAM1 CNPPD1 BRMS1L MINDY1 DBNDD1 EEF2KMT ZNF195 ANKRD34A APOBEC3B KANSL1L EPHA8 AKAP5 COX10 TSPAN6 YBX2 ZMAT3 SNX11 ST7 RCN3 TMEM98 IL32 DUSP9 CTU2 TRIM5 CTF1 BTBD10 FUCA2 TNFSF9 INPP1 CDK11A MDM2 ZBTB12 EIF5A CCDC85C ARSJ SPPL2B ARF5 NDUFAB1 SLC7A1 REX1BD HEATR5B MRM1 JUN CLN6 ADIPOR2 MBNL2 LRRC4 S1PR3 PGGT1B KLF16 LCA5L PCDHGB7 OTUD1 NRP2 UBOX5 CEL PINLYP RHEBL1 PIM1 CENPX TUBE1 CHKA BORCS7 ACTA2 DVL2 CIAPIN1 GJA5 FHOD1 BLOC1S2 ITGA3 TMEM132A PLA2G4C FAM169A IBTK DDIT4 BATF3 KLF2 CROT TANC2 CAMK2N1 DDX51 NISCH STX17 FNDC10 POLR2J SP140L SNAPC5 LIG3 FSBP ARHGAP33 COPZ2 NFYA TRPC1 MRTO4 CDKN1A EBI3 DPH2 DSEL CSKMT RNF208 CCL26 RECQL NTPCR RASD2 ADISSP EAF2 ARHGAP42 EGFLAM DCP1B RRM2B RARG NRIP1 DHX34 IKBIP PLPPR3 BTBD19 SENP8 CHAC1 GAL3ST4 LHFPL6 CLSTN3 PRDM5 CALCR ZFX TCIM JAG2 PDLIM3 SHC4 HFE SLC7A2 ERG28 EFNA3 STC1 PDK2 SLCO2A1 GOLGB1 PAFAH1B1 DNAJC11 FMO4 UBE3C HSPB6 UGGT2 SMARCD2 SYT11 GNAI1 CSDE1 ZNF467 SHPK VKORC1 FLT1 PUSL1 ASS1 PINK1 CRYAB KCNMB4 SPATA6 HIVEP3 TMOD1 ENO4 FSD1 SLC12A4 CDKN2B AGAP3 DBF4 EIF6 HERC6 DAAM1 C10orf143 SERPINE2 SCRT1 C1orf226 BAIAP2L2 TNFRSF12A CCDC15 SLC39A1 SYPL1 GDF15 MSL3 NADK KIAA1217 ARMC7 ACTG1 CIART RASL11A ZFY DDN PCSK1 GXYLT1 SH3BGRL2 SESN3 CAPN15 CASP4 KLF14 CRIM1 ICAM1 UBE2D4 HAS3 MYLIP ELK3 PAQR4 TPRN UTS2 TRIM22 SAMD8 TMUB1 RD3 FJX1 CREBBP DACT3 SC5D IFFO1 MPZL3 CNFN SLC25A32 NCAPD2 LRRIQ1 CPA4 ANGPTL4 ZNF775 HYCC1 GAS2L1 NPM3 ANO3 PROX1 ALDH3B1 DHX33 HOXC11 TSR3 WBP4 GPR87 CYB561 POMT2 MR1 NIPAL1 TMEM52 RASSF8 TSPAN31 RBM5 PCDHGA7 CYTH3 GPCPD1 ATP2B4 ERO1B PLAU SLC5A3 ADAM22 SS18L2 SERAC1 PHTF2 PHLDA1 IL20RB GSTA4 SPATS1 LENG9 TRIM21 SH3BGRL3 RET SHTN1 ANKIB1 LASP1 SEC62 CEMIP2 KITLG PDIA2 EPS8L2 LAMP2 CCDC186 RP2 SKAP2 CEP85L RANBP9 IDNK PRDM8 SPRTN PRODH ADAMTSL4 LUC7L ZNF503 GRID1 SMPD3 STARD3NL TUBB3 OPCML LTBP2 ZCCHC12 RHOBTB2 DUSP6 MICU2 RUNX2 IL1R1 ERAP2 MTRES1 ANKRA2 BBC3 NFKBIB CDC20 LNP1 CHMP2A SPAG1 RBM41 CXCL5 PRRX2 PLD6 ZDBF2 PMAIP1 SPATA7 ENPP1 MYBL1 KAT2B ADARB1 SIGLEC14 APOBEC3C MAST1 CDPF1 KLLN PSPC1 SEMA3F E2F2 SLC5A6 MAOB PFAS ASTN2 CEACAM19 CDC37L1 TRIM66 MUC13 RHBDF1 ZNF433 M6PR NR1D1 HCCS HSPA2 FAS CCDC86 PLS1 PAEP SP110 NR2C2AP OSBPL7 STAT3 ECM1 EPOP TMED3 MPND LRATD2 GLS2 PPP1R14B TNFRSF9 KHDC1 NXPH4 CYFIP2 FKBP4 SDF2L1 ICA1L ST7L KCTD7 RRP7A BTG2 CEP19 SLC6A8 RBM6 CPLANE1 RPS27L TMEM145 NAT1 ST6GALNAC2 AK2 PIP4P2 CAMKK1 NTN4 ZNF79 CHCHD6 MAPK8IP2 ALS2 VAMP4 EPAS1 POMZP3 MFAP3L ATF3 ATAD3B SERPING1 SLC19A1 SMYD3 AP2B1 RRP12 INTS3 BTBD8 F11R TBXA2R CLIP4 RUVBL2 TENT5C NIPAL3 ASPNAT ZNF263 SESN1 AK5 SLC7A5 CHST15 TEX9 APLP1 CCDC124 LRRC23 SPRED3 CLU FAM76A H2AC16 ENTREP3 CAPN5 PPM1D REXO5 PRKAR2B IL6ST EGFR SRGAP3 INPP5K ST6GAL1 USP53 H1-5 MAP3K9 PTGR3 NTMT1 COMTD1 METTL13 RHBDD2 THBS1 FZD6 FAM171B XPA KDM7A SPRYD3 UQCC4 CALCOCO1 CARMIL2 SGK1 SSC5D TPCN2 ZNF207 CFLAR CDC27 SCMH1 MOCS2 THOP1 STK17A CLUH SLC25A13 COL2A1 CYP51A1 CREB3L1 PYCR1 FARP2 H4C3 AASS RNF146 DRC8 BAIAP2L1 PROS1 ZMYND10 SYTL5 CCDC136 MATK TP53INP1 UPF1 GABRR1 CCDC106 CRAMP1 FBXO48 MED24 SRD5A3 ITGB3 GPRIN3

Column: mmc8.xlsx-Lur-symbol
Genes (611): LRRC49 TBC1D5 NHSL1 INPP5A PMAIP1 LPP GNAQ NCOA2 ASAP2 ITPR2 SMTN MAML2 MORC4 SFN COL26A1 IRF7 PREX1 SH3RF3 NEO1 ETV6 ST6GALNAC3 MAML3 PPM1L SNAP25 ZNF423 XXYLT1 RPL17-C18orf32 KRT27 CAMKMT DPYD MYO9A CAP2 CHCHD3 PPP1R15A SYTL5 ZNF704 LRRC20 DIAPH3 AFG1L NDUFAF2 EPB41L2 CCNY METTL25 CMSS1 RFX3 GPHN HMCN1 DENND5B PPP1R27 NELL2 GRHL3 AKAP19 ELOVL3 ZFAT TAFA5 RRAD GALNT2 ADK TIAM2 PARD3 FYN KLF5 ARHGAP31 ZNF407 MAP7 ST7 AGPAT4 RNGTT DUSP8 DYNC2H1 OSBP2 TTC7B TNS1 CCDC70 LGALS7B MED13L FOSL1 WDFY3 MAMDC4 TIGAR EPHB2 P3H2 CCDC200 STK39 TCF7L2 ARID1B RORC SRGAP2 DEPP1 CACHD1 DIP2B VPS13A B3GNT8 GAREM1 UMAD1 NBAS CRACD IFI30 SIPA1L3 PLK3 HIC1 GALNT10 SSBP3 DLGAP1 ACHE SDC4 MAP3K5 KLHL29 EPHA2 MAOB ACACA SLC1A1 IL32 RETSAT ARB2A GRM2 HEXIM1 OSBPL6 COMMD10 BBX FOCAD RGS16 PIP5KL1 EFNB1 XRCC4 ANO10 ZRANB3 SND1 HLCS NCOA1 BBS9 MMP12 MR1 LMO7 BFSP1 RARB ST6GAL1 RBMS3 FRYL ZNF618 BNC2 IZUMO1R HNF4G GLI2 ADPRHL1 TBC1D22A TNFRSF19 TCF7L1 SUPT3H NF1 METTL15 PLXNC1 PLIN5 FNDC3B NKX1-2 OSBPL10 DDR2 CHCHD6 EGR3 VPS13B TRAPPC9 FARS2 ADCY2 ADAMTS2 LRRC4 CASK COPG2 PRKCA APP RND1 RBM20 RBM47 COG5 RPS6KA2 WWP2 CLASP1 CHN1 GDNF PCCA NDRG3 PLCB1 DRAXIN BICC1 CDKN1A SLC30A8 EDA CITED2 GPR87 TANC2 PKP4 PPP1R9A HS6ST3 POU3F1 MLLT3 ENOX2 ID3 RAET1L KIF13B EXOC4 BMERB1 DIP2C NR6A1 FBXL17 TLN2 EVI5 MMP16 TINCR PDE8B PBX1 OSGIN1 RINL SLC35F1 TRAK1 PIK3CB PITPNC1 OTOS SNAI3 JARID2 SCFD2 TGFBR3 MED27 METAP1D NEBL FARP1 SP6 PPP3CA ME1 GUCY1A2 TBL1X CEL RSU1 EGR4 IFI35 EEFSEC ROBO1 SNAI1 CD14 POU6F2 CAMK1D AVEN GPRC5A SESN2 LHPP CDC42BPG MSI2 DOCK1 ANKFN1 DYM STK33 UVRAG WWC1 GLS2 CTIF TRERF1 CCDC63 NFAM1 USP34 WFDC2 JUN SPEF1 AOC3 SIGLEC14 GPC6 TNFAIP3 WWC2 ARHGAP42 AOC2 CCN1 FAM78B ALPK1 PRDM16 RGS7 DPH6 ABHD4 GNG7 CDIN1 FOS CSTPP1 HAPLN3 CBLB EXOC6B PLCH1 PTK2B IER5 WDR70 LRBA MAPKAP1 RASAL2 ASTL ELP4 MPC1L RALGAPA2 AP3B1 SLC44A5 ADCK1 POLA1 LIMCH1 RAET1G ZFYVE9 ULBP2 NME1-NME2 KLRG1 RALGPS2 PPM1E TGM5 DQX1 PDE3B ACER2 UNC13B CD79A BCAT1 CNN1 HIPK2 ZNF296 RUNDC3B TP53INP1 SERPINB5 RNASE7 PRORP MGAT5 NME7 ZFAND3 COLEC12 TMEM26 EHBP1 PPARGC1B WNK4 MAPT SLC16A2 EGFL6 ADGRG1 ANO3 HIVEP2 ARHGAP26 MGMT LDLRAD3 CRISPLD2 GAB2 CD207 ATP9A GALK2 AKAP13 CEP112 RAPGEF2 RPTOR MATN2 HS2ST1 PDSS2 CD248 GRK5 NBEA SPMAP1 MAFF FOSB FAF1 STAU2 DOCK11 UTRN ECM1 TBC1D19 AHCYL2 TGM1 SGK1 CCN2 H2AC17 MCC GNAO1 WNT9A CARMIL1 RND3 FCHSD2 MSRB3 SENP7 LBX1 SNX24 AKT3 GADD45A PHKB TIAM1 DOCK9 DTWD2 SIPA1L1 AGAP1 LCE1F ANO6 RPS6KC1 EXOC2 KLHL30 C1orf21 ANTXR1 GMDS NLGN1 PTPRJ TPD52 NEK6 TMEM131L RD3 RAB3C CSTA POU5F1B SLC14A2 KATNAL2 FER DLL4 ASAP1 LTBP1 LEPR APOBEC3H MYORG SLC39A11 GPC5 TEX14 SLC44A1 LRIG1 SMYD3 TREM2 JAZF1 HYPK NECTIN4 MICU1 HDAC4 MYOF APBA2 FUT8 ZFHX3 PAM BAZ2B SMAP1 REM2 ALG14 SFMBT1 CDKN2B ATXN7L1 CGB7 CAB39L SPTBN1 FCER1G DENND1B SH3BGRL INTS9 RASD1 RASL11A R3HDM2 RGS17 TCF4 ZSWIM5 CDK5RAP2 SLC10A7 NMNAT2 FOXN3 BTBD9 UST CGNL1 GULP1 NEXMIF TNFRSF9 ART5 CAMK4 VASN TMEM135 INKA2 KMT2C GPRIN3 COP1 MED12L DENND1A TMTC2 ITGA2 FRAS1 CDK14 GREB1L ITPK1 KIAA1549L ADAM22 KANK3 STAG1 RNF150 MSH4 TENT5C C3 CCDC91 TBC1D4 TMEM117 CERS6 ARSB SNX29 SH3KBP1 FAS TTC28 EID3 SPIDR STARD5 ARL15 KATNIP ARHGAP6 CHST11 CYP4F2 TCF12 MAMLD1 USP13 SBSN EPB41 STIM1 DDAH1 CDK6 IRF1 ENOX1 SOCS1 TAOK3 ROR2 SSBP2 CFAP96 BIK SERTAD1 BTRC SAT1 PRKACB WWC3 SERPINE1 GADD45B GALR2 ZNF609 ANKS1A TFDP2 STK3 FMNL2 PIDD1 HBEGF ARHGAP18 TRIO C1orf226 FTO PPP1R12B FDXR NUBPL GRID1 RTN4RL1 SLC25A13 NAV1 HES6 INVS TSPAN18 PEAK1 ARHGAP32 DOCK5 PLXNA2 UBXN6 BTG2 DYSF RSRC1 CHAF1A DEPTOR NPPC ARC HTRA1 GDF15 BMPR1A KRABD2 SLC4A10 TUFT1 MPPED2 ERC1 ARHGAP10 COMMD1 HAP1 AFAP1 GAL3ST4 NPAS2 KLF12 STS BBC3 CDC42BPA CAMK2D TTLL11 MAP2K5 VWA8 ADCY5 FAM171A1 KIAA1671 NRCAM PTAFR CLEC16A LIF ADGRL3 CYP2S1 NCOR2 MAGI1 SIL1 SLX4IP TULP4 MAP4 PITPNM2 ROBO2 SBF2 SUCLG2 IL11 ATF3 DIS3L2 APBB2 PACS1 BCKDHB PTK2 TP63 PLEKHM3 RAB31 APOH SCMH1 ANGPT2 SCN8A TNIK PPM1H

Column: mmc8.xlsx-Combo-symbol
Genes (619): DIS3L2 CHAF1A ANO10 DUSP8 LRRC4 SENP7 OSBPL6 NEXMIF PDSS2 CHCHD6 GRK5 TBC1D19 SBSN TANC2 AGPAT4 NEK6 ARHGAP32 ETV6 INVS CRISPLD2 BCAT1 HIPK2 TPD52 ADPRHL1 TENT5C RSRC1 ADK ARB2A CBLB EVI5 RSU1 PBX1 AFG1L STS ARC ARHGAP42 FRAS1 GULP1 IRF1 ZFAND3 XXYLT1 EHBP1 SH3RF3 GAB2 ARHGAP10 STK33 DYNC2H1 KRT27 FOSB METAP1D CDK6 EXOC2 PLK3 LIF MORC4 GDF15 CEP112 ARRDC3 RAB31 NMNAT2 WWC2 ANGPT2 PIDD1 FAM171A1 TTC7B KANK3 ART5 MED12L ZNF423 CSTPP1 RHBDL1 METTL25 RUNDC3B MMP12 EPB41L2 FCER1G KRABD2 PIK3CB KLF5 NLGN1 SPIDR ATG16L2 SLX4IP CDK14 PPP1R12B WWP2 MPPED2 ANKRA2 CDC42BPG RASL11A INTS9 CLEC16A CHST11 SERGEF ARHGAP18 GNAQ SERPINB8 OSBP2 AOC2 CDKN2B DEPTOR PIK3AP1 FAM78B PPM1H KLHL30 ACHE LTBP1 TMEM117 ASAP2 XRCC4 WDFY3 SCN8A DENND1A MYORG ARMH3 ST7 FUT8 BIK RNF150 JUN R3HDM2 CGNL1 FAR2 RAB3C MAML3 GREB1L ZSCAN5A WNT5B NBEA CMSS1 HBA1 ADCY5 NEK11 SP6 SCMH1 PDE3B DYSF LPP AFAP1 PPP3CA NME7 EID3 ATF3 TRIO HAP1 CLASP1 SESN2 TANGO6 MAP4 MR1 AKT3 SLC16A2 ZNF704 CWC27 IER5 ACER2 FARS2 NR6A1 PLEKHM3 DENND2A RPS6KA2 GPR87 TDRD7 PPP1R27 ALG14 DRAXIN NECTIN4 CRACD APOH ST6GALNAC3 TMEM26 IZUMO1R ZNF618 RBMS3 WNK4 RNGTT TULP4 CDKAL1 ANKS1A CDC42BPA UTRN HMCN1 AGAP1 TRERF1 SPEF1 TMEM135 CFAP96 RPS6KC1 GRM2 IMMP2L EGR3 TP63 GPC6 PDE8B GAREM1 BCAS3 DQX1 PLCH1 TUFT1 C3 VPS13B IPO11 HEXIM1 MYO9A MICU1 BICC1 GRHL3 TCF4 CD79A TBC1D4 EFNB2 NBAS POU5F1B ROR2 SMYD3 ID3 MATN2 CNN1 MSH4 POLA1 EXOC6 TMTC2 SLC35F1 HS6ST3 ACKR3 LGALS7B OSBPL10 DLL4 TRAK1 SNAI1 CMTM8 TREM2 SBF2 AP3B1 SCFD2 UBXN6 SDC4 RTN4RL1 SNX24 KIF13B STK39 TEX14 CAMK2D EXOC6B UNC13B ADCK1 IL32 MAGI1 CCDC63 HTRA1 TP53INP1 ECM1 FTO MPC1L TBC1D5 PTK2B COL5A1 RBM20 RINL ADGRG1 SPMAP1 ARL15 ME1 HYPK SOCS1 CHN1 PITPNC1 TAOK3 MAMDC4 SLC1A1 FDXR PLCB1 RAET1G DOCK11 PPP1R9A DPYD UST MAP2K5 RPTOR MYO1D SRGAP2 USP34 PITPNM2 ARHGEF10L NFAM1 GUCY1A2 MAML2 MSRB3 ADGRL3 WNT9A CDIN1 PAM KIAA1671 RAPGEF2 NHSL1 CCN1 GNG7 GDNF PRDM16 BNC2 DENND5B F11R BMERB1 PTAFR CHCHD3 RAET1L STAU2 ANO3 NPPC GMDS LIMCH1 ZFAT GADD45B RALGAPA2 RAD51B WWC1 EXT1 AHCYL2 TIGAR HBEGF C1orf226 RFX3 PRKCA ELMO1 EDA RNASE7 SLC10A7 PPP1R15A OSGIN1 FST EPHA2 AKAP19 SIPA1L1 ZFYVE9 GPRC5A BBX GUCA1B TCF12 KATNIP ARHGAP6 MAPT PIP5KL1 RND3 FOCAD CCDC200 MSI2 USP13 B3GNT8 UMAD1 BTBD9 KLHL29 EEFSEC TBL1X AMOTL2 C1orf21 ASAP1 TTC28 PPM1L CD14 ADAM22 PACS1 GRIK1 SAT1 TRAPPC9 PREX1 RD3 APOBEC3H SFN MAFF NSMCE2 BBS9 STARD5 FRYL DLGAP1 SNAI3 FMNL2 METTL15 FAF1 SUCLG2 CAMK4 JAZF1 CSTA NRCAM PRKACB LARS2 ST6GAL1 COL26A1 RALGPS2 BBC3 NUBPL TGM5 MAGI3 APBB2 MAP3K5 EXOC4 ROBO2 VASN CEL NDUFAF2 RDH5 SLC44A5 SYTL5 SGK1 PARD3 ACACA APP FARP1 ARSB ERC1 LRRC20 DDX10 LDLRAD3 CYP4F2 ERGIC1 PPARGC1B ZNF407 NAV1 KLF12 SERPINB5 KIAA1549L GLI2 FNDC3B ZNF296 BCKDHB ENOX1 ANTXR1 LRIG1 CAP2 AOC3 TLN2 WFDC2 DOCK9 ULBP2 EIPR1 RGS7 FOSL1 RETSAT DENND1B PEAK1 GRAMD2B PTK2 SIL1 ARID1B AVEN ATP9A AKAP13 INPP5A MMRN2 CERS6 SH3KBP1 CCNY LYNX1 GNAO1 IRF7 ITPR2 CACHD1 STIM1 LEPR GPHN PEMT NCOA2 ITPK1 CLDN4 DIP2B POU3F1 SLC14A2 FAS ATG7 RARB COLEC12 MAOB TIAM2 GALNT10 NEBL SLC44A1 CCDC91 SND1 CARMIL1 COG5 PTPRJ CGB7 DOCK5 NCOR2 RASAL2 DIAPH3 NELL2 TSPAN18 CAMKMT BFSP1 ENOX2 ABHD4 PLIN5 LBX1 IFI35 OTOS EFNB1 GADD45A DYM TNFRSF19 ELP4 FBXL17 EPB41 SERPINE1 COP1 PMAIP1 INKA2 SSBP2 SERTAD1 KLRG1 MCC SLC30A8 TMEM131L HDAC4 ZRANB3 COMMD1 MGMT SCAPER EBI3 TTC27 EGR4 COL5A2 HLCS FER PLXNA2 NKX1-2 FANCC SUPT3H DOCK1 TINCR LCE1F SLC4A10 TAFA5 C5 CALML6 PHKB VWA8 PDC TGFBR3 BMPR1A DEPP1 PCCA MED13L STAG1 SIGLEC14 UVRAG SMTN RND1 CDK5RAP2 RASD1 ARHGAP31 TIAM1 MGAT5 COMMD10 ROBO1 PROS1 PPM1E DGLUCY TBC1D22A NCOA1 GRID1 DTWD2 TNIK CAB39L CUX1 ALPK1 CDKN1A CITED2 MLLT3 ATXN7L1 HAPLN3 SLC39A11 DIP2C ADAMTS2 MED27 CTIF ZSWIM5 LHPP POU6F2 CASK RRAD SLC25A13 GAL3ST4 ADCY2 MYOF MMP16 CCN2 FCHSD2 APBA2 FOS LRBA CAMK1D BTG2 STK3 DNAH1 MAPKAP1 SIPA1L3 SNX29 GLS2 FOXN3 JARID2 COPG2 ARHGAP26 GPC5 WDR70 LHFPL6 REM2 PHLPP1 EPS8L2 IL11 TNFRSF9 VPS8 EPHB2 AFG2A TNS1 DDR2 CYP2S1 RGS16 HNF4G CCDC70
